Paper: PMC3364537
Gene lists read by software from the paper's tables and supplementary files (Rummagene). Names were converted to human gene symbols, whatever the organism studied; row order is not kept.

Column: v1.xml-Table_1-Receptor
Genes (7): P2RX3, P2RX6, P2RX4, P2RX2, P2RX1, P2RX7, P2RX5
